Paper: PMC3706752
Gene lists read by software from the paper's tables and supplementary files (Rummagene). Names were converted to human gene symbols, whatever the organism studied; row order is not kept.

Column: gm437-S2.DOCX-1-Gene
Caption: our tissue-banking protocol. The study cohort included four women diagnosed with breast cancer between **2**  Additional file 2Supplementary methods and Table S2 A and B. Table S2A Clinical characteristics of samples from patients with breast cancer used in this study. Table S2B Primer sequence used for real-time quantitative reverse transcriptase (qRT)-PCR to measure isoform expression. Word document  Click here for file
Genes (6): FLII, CHN1, WDR45, SRGAP3, OXR1, GART

Column: gm437-S4.XLSX-Sheet1-Unnamed_3
Caption: isoform level, between 1 all non-oncogenic and all cancer cell lines (see Additional file **4**)  Additional file 4Supplementary Table S3. List of genes and isoforms differentially expressed between the oncogenic and non-oncogenic cell lines groups (Figure 3A). Excel document  Click here for file
Genes (2264): CRYBG2, POU2F1, ERMP1, BNC2, DPYD, COL5A1, FBXO32, RAB38, CDS1, CFAP300, BST1, ALB, FERMT3, RPL32, CDKN1A, STIL, GDF5, ASRGL1, LYZ, CDCA7, HSPB6, FBLN1, MARVELD1, PTGS2, PIP5K1B, GGCT, ABL2, DEPP1, AP1G2, DAB2, PDE2A, COL4A2, PPT1, UCHL1, PAH, MRC2, PEMT, SLIT2, COBL, KCNE4, ELK4, CSRP1, HSPA14, BDNF, MYL9, LRRC32, GINS1, NAP1L5, SLC8A1, TTF2, NRIP3, TMEM106C, GCNT1, GPC1, H2AX, C1orf226, EHHADH, C4BPB, SMARCC2, UST, WLS, SATB1, TLE4, PARPBP, BRCA2, SDHAF3, DGKI, CLIP4, FGF2, LMNB1, GINS4, MTUS1, ARSJ, PFDN4, PTPN13, KIF15, DPP4, GASK1B, PLAUR, VWA5A, ABCA8, ITGA3, ASPN, ARL10, CENPI, NPR2, CACNA2D1, PRXL2A, LIMS1, COLEC12, POLR1B, PGC, SKA3, STK35, ELK3, CLSTN1, RFTN2, MYO1D, ANPEP, DHFR, MAP3K21, PLEKHA7, TCF4, KIRREL1, CCN2, DUSP18, TPM1, H1-2, ATP10A, PALM2AKAP2, SGO2, BMPER, VIL1, UBA7, ZGRF1, TEK, CGA, APBB1IP, BASP1, GJA1, TUBA1A, PLOD1, ETS2, FBXO43, CACHD1, PODXL, B3GALNT1, KHDC4, GPRC5B, BUB1B, TK2, TMCC3, MICU3, SLC35B3, KRT14, DSG2, MAP2K6, NXN, KCTD12, ID1, TOP3A, RAD51C, CACNG4, NID2, GTSE1, COL3A1, CLEC11A, S100P, IL1B, BAG1, TRPC4, KITLG, SLC25A5, PLCD1, ADAMTS9, DDX31, RNF217, PKN3, MMP15, CACNA1A, IMP3, PRLR, MYH10, NCAPH, GALC, BRI3BP, HOXB2, GMNN, PXDN, CSF1, MAGEA3, SLC5A6, CCL20, IRAK3, PAPPA, HTR7, APOBEC3C, CBLN3, MLLT11, TRIM2, CYP4F11, PSTPIP2, ZFP28, PRAME, TIMP1, CCDC150, CDKN2C, MERTK, KIF4A, WWC1, TSPAN15, TGFB1, CTSB, XYLT1, SRPK1, WNT5B, CDCA3, ZCCHC24, PCDH18, PALLD, PRKAA2, NTS, MBOAT2, GAS2L3, COL1A1, LMTK2, MMP1, TMEM184A, COL6A3, ARHGAP31, CORO2A, SLC44A2, KRT5, PLAGL1, SLIT3, CHRM2, KIF20A, HCLS1, EPB41, PLAC8, SH3RF3, PHB1, SNED1, GSE1, PLPPR1, PSMA1, RBPMS, ELOVL2, HOXC13, PLXNA3, POLA1, SPARC, NUSAP1, MPV17L, CXCL12, RUFY3, APOA1, S100A6, RNF220, TF, CSKMT, PPIH, CRPPA, UACA, GABBR1, SLC2A10, FAP, MGP, GREM1, ARMH4, FMO5, ECE1, SERPIND1, LAYN, MCM8, ST6GALNAC5, LRRC17, ATOSB, FAM120AOS, ITGA7, AURKB, CRISPLD1, CEP152, COPZ2, PPARGC1A, TCF12, GSTM2, PDCD2, COL4A1, TDRKH, CA9, ESRP2, NXPE3, PML, CDK1, CALHM2, RUNX1T1, CKAP2, FREM1, GLIPR2, PIP4P2, SUV39H2, CYP4F12, HOXA9, PTGIR, CDCA5, RPA3, TNFSF18, HSPG2, ADH1B, REXO4, RPS24, RIN3, ADGRL2, CLSPN, ARHGEF9, RETREG1, COX7A1, SEMA5A, ZNF671, TGFB1I1, PDE4D, TIMM8A, RBP4, KLF7, MCTS2, CREG2, AMPD3, ARHGDIB, ATAD5, TAF4, TMEM45A, EEF1A2, NUP160, AURKA, GRTP1, MGLL, IGFBP2, RTTN, ABLIM3, TTLL1, RGS5, PTGER2, RTL8B, ARAP1, GSPT2, THEM6, B4GALNT1, ZNF530, TIPIN, MAML2, GNB4, HLTF, NIF3L1, ATP8B1, STEAP2, LTBP3, CCNA2, S100A16, SLC16A2, PIGA, OTX1, KIF13A, TTC28, CHSY3, GINS3, KIF14, CNRIP1, ASF1B, CLMP, HACD4, CADM3, ADD3, MCM4, LAMB1, C21orf58, VSIR, SDC3, BAALC, AIF1L, S1PR1, RAB3IP, KLHL3, ANGPTL2, NR6A1, MYO5C, H2BC13, CYB5A, PARVB, PLSCR4, TENM3, NRXN3, MMP19, DOT1L, EML1, SPEG, ZDHHC23, EFEMP1, DOK5, CNN2, ZNF462, SLC16A12, SYNPO, TFAM, SPIRE2, EFS, ADGRA2, DNAAF9, SYT1, CREB3L4, UGT2A3, LMO7, FOXA1, TGM2, EMP1, AHSG, NIBAN1, PAM, GPX8, RIPOR2, TOMM20, NFATC4, ITGA4, ZFHX4, FAR2, SLC3A2, CFH, CEMIP, CXCR4, BOLA2B, CALML4, PRR11, TMC6, TSPO, MACF1, FAM20A, GSDME, FAM81A, TMEM47, CDC42EP3, OLFML3, TRIM36, MANEAL, C1QTNF5, SMC2, KLHL1, CIDEB, PCSK6, ARHGAP22, GPX2, HK1, CAPN10, TRAIP, FABP3, ALDH1L2, ZYX, AK2, DTYMK, TRIM61, MSN, SULT1A2, AASS, TMEM45B, CCDC34, CENPQ, PAPSS2, MAP1B, NASP, WDR3, GTF3C2, TLCD4, DSEL, SLC43A3, RFWD3, FANCL, IGFBP4, ZNF367, DMD, LIMK2, CSTA, RPS27A, CD109, FLG, MANBAL, PPAN-P2RY11, PPP1R3C, LY96, EGLN3, XRCC2, NTNG1, EPB41L2, ZFP36L1, BAIAP2L1, SMAD6, GABRA3, GDPD1, RTKN2, CENPV, TMEM170B, E2F1, NTM, PRIM1, MRE11, EPCAM, MARVELD2, XRCC3, GALNT15, PAMR1, STON1, SLC30A4, SFXN2, SPOCD1, KCNK2, TGIF2, MAPT, STK32B, CCDC8, PIM2, TRIM24, PSG4, RPS6KA2, CCN4, IFI16, TRMU, EGFR, MYOF, WDHD1, FANCI, TMBIM1, NCAPD2, HAPLN1, MAP3K12, ZNF608, DUT, SEC14L2, SNAI2, GABARAPL1, TPX2, MAL2, BHMT2, ABCC2, CLDN4, FBLN2, MAP1A, CRABP2, ZNF232, FGF7, FUZ, PRTG, CERCAM, FGG, PDE1A, UNC5B, TMEM38B, CPA4, PCDHGA2, GBGT1, CEP72, MMP16, NOL8, GPC5, DOCK10, SGO1, AGMAT, POC1A, FRMD4A, CEP128, INA, LTBP4, CXCL1, NEMP1, DLG3, OXR1, ENPP3, FABP1, EDA2R, CPB2, TBX15, CACYBP, INPP5F, CLCA2, ZNF132, TUSC3, RCBTB2, ITIH2, MRPS18B, RHOF, KIF2C, ITPRIP, LGR5, ZEB2, TMEM119, WEE1, HMMR, ETV4, IFITM2, TCF19, MMP14, DZIP1, ERBB3, SUSD5, JPT1, PXK, NDUFV3, ZNF717, NRP2, RARB, SLC14A1, SHROOM4, DYSF, ALDH1A3, TC2N, PDXK, IRAG1, MAP3K15, ZNF22, UBE2C, TNFRSF10D, EDNRA, ANKEF1, HS6ST2, RUSC2, ANXA9, SEPTIN11, TAF4B, DOCK11, WBP1L, ACTMAP, CORO2B, MXRA5, REEP6, TESC, CFAP299, MFAP5, CDK14, PSIP1, CKB, OSBPL1A, DLGAP5, PDCD1LG2, ABI3BP, PIK3R1, SCD5, NSD2, GUSB, PCLAF, CEP85, HYCC1, CAMSAP3, MAP6, LPAR1, PTRH2, TCN2, CERS1, PCNA, USP1, TSPAN33, ZNF506, FKBP7, EBP, NLRP10, ME1, DAAM2, GCH1, TTI1, ITGB3BP, ORC1, PLCXD1, LPAR6, GDA, COL16A1, TSPYL5, CENPE, CASP2, TCF21, GSN, ADAMTS3, DDX60L, CXADR, SCML2, SLC39A13, SEMA3B, CDC25A, GINS2, KIF23, ITGBL1, MACROH2A1, CAVIN1, QSOX2, TENM2, PDGFC, RAB31, XAF1, VEGFC, CDH6, LRRN4CL, ANGPTL4, GPR160, NOX4, SPC24, CA12, SPAG1, CLMN, XG, CES4A, DDX11, ZNF273, CAPN2, PRKCZ, SLC11A2, SFTPD, GAS1, MEDAG, KRTAP2-3, RBM39, FST, A1CF, TUBB6, GREB1L, PEAR1, KDELR3, ADRA2C, EVC2, OXTR, ASB9, MT1M, SPOCK1, PRDM8, HMGB2, PTGER4, RTN4, RARRES1, RRAS, KIFC1, NDRG2, BRIP1, CSTF2, ALOX15B, MEF2C, ATP11A, CHRNA1, NNMT, ADIRF, SRI, FOXRED1, SERPING1, SLC15A3, DHX33, PODXL2, KRT80, FSTL1, PCID2, VAMP8, CRYAB, PODN, FANCA, GLDC, MN1, DDX60, CTF1, LRRTM4, VCAN, OTULINL, VTN, CSE1L, ZNF195, CHD7, ATP1B1, POLR3K, RUMY1, PIK3IP1, NUDT11, TBC1D8, MXRA8, THBS1, KLRK1, H2BC15, SNX19, BLTP3A, ELOVL7, CDCA4, EYA4, FRMD6, DSE, UBE2T, KLHL4, HS3ST3A1, RPL31, GPM6B, MGARP, APOB, AGPAT3, ZSCAN16, AHR, AEBP1, PRAF2, INMT, RBMS1, PSMA7, BICC1, EME1, PRICKLE1, HHIP, APH1B, PLIN2, PRSS12, BICRAL, TSC22D3, USP13, ZEB1, GLRB, SYNE1, CPED1, ADAMTS12, SRP9, GSTA1, PDK3, SHC3, KCNJ2, RRM2, RYR2, CSTF1, CREB5, TGFBI, PLAT, RAB17, KDM3A, SEPHS2, CDC25C, GLIS3, EFNB2, CHI3L1, ANXA2, NAV3, IGFBP3, CD82, FANCM, HEPH, ATP2B4, C12orf75, DNAJB5, VCAM1, LIPT2, FLRT3, SNRPB, SLC46A1, DHRS2, SKA1, IFI30, SETD7, SLC16A10, NABP1, DSCC1, MOXD1, HES6, RAVER2, HGD, LEPR, ATP10D, FMOD, EXOC4, SFXN4, OAS1, IL1R1, RPA2, LAS1L, ADH1A, REXO5, ADD1, GLI3, ARHGAP10, KRT8, SNX7, GNAI2, DNAH14, TMEM91, NUP155, MYO5A, DYNC2H1, CASP1, GEM, NID1, SLC16A4, ESCO2, FAT2, CHD3, ANTXR2, LMCD1, PRPH2, INSYN2B, EPB41L3, AK4, NOP56, HLF, PSME2, RIMKLA, MPZL2, IDS, SLC9D1, ZIK1, MRPL2, AMDHD1, ST3GAL5, KHK, LCP1, APOBEC3B, ITGB6, TTR, CPN1, MPP7, GNG2, HJURP, FOXRED2, PRR5L, P4HA3, NOM1, DGAT2, RPL6, EMILIN2, EMILIN1, AGAP1, HVCN1, SLCO4A1, ITGA8, ATP5PO, ASAP2, HS3ST3B1, CTSV, FGL2, GYPC, F2RL2, VSTM2L, CTSC, RAB13, SKA2, IGDCC3, ZMAT3, SHMT1, CCN1, CDH11, UMPS, CD200, TRPA1, EVA1B, DGKA, HAUS4, SFRP4, HSPD1, MTIF2, PEA15, FANCG, MYOG, LIPG, FN1, SLFN12, AMOTL1, C1R, CHN1, DST, GLA, EPB41L5, THBD, RNF43, ECT2, WASF3, GLI2, H2AC25, NFATC3, TRA2B, HDAC9, ARHGAP6, RHPN2, ESPL1, NET1, PPP1R18, PCDH9, KLRC2, NDC1, EPB41L4B, RTL5, BOC, CCNB1, VRK1, MAP7D3, BPIFB2, TRPM4, CDK2, SLC2A12, FBXL7, PPEF1, GNG4, ATL2, RNF180, RUNX1, LOX, NAE1, MASTL, COL18A1, PDE9A, DKK3, H2BC11, MSC, RMI2, NCAPG, CTPS1, MARCHF4, PHIP, SLC27A2, EPSTI1, MAP3K7CL, AHNAK2, F2R, PPARG, SPON2, PRC1, FIRRM, CCDC92, FAM222A, CD44, PRDM5, CALCRL, MT1HL1, CKAP2L, BCL11A, GLIPR1, ECE2, GRIA3, PATZ1, RNFT2, KIAA1549L, ADAM23, ADAM12, RPS15A, CD274, MRPS2, E2F6, COL2A1, ARHGEF39, VIT, PEG3, TMEM154, OIP5, MPZL3, TBC1D30, WDR76, LARS2, SYNC, TFRC, TP53INP1, MAP9, CFLAR, PKMYT1, TOP2A, TMEM220, POU2AF3, GPR137B, HDX, PAPPA2, PLAAT4, LCA5, CENPO, INTS6L, NRK, ECM2, FASTKD4, TM6SF1, ADAM33, FANCB, KIF21A, FMO2, FEZ1, SNRPG, PSMC3IP, TAGLN, C8orf48, NLGN1, NUCLEOLIN, E2F2, SCML1, GAS6, PDLIM4, ZNF471, ZNF518B, SERPINB8, GBP1, AK5, RAP1GAP2, EFNB1, ACVRL1, CENPK, EREG, TFDP1, GRB2, TBC1D8B, ROR1, TMEM18, TMEM200A, PTTG1, SLC7A2, ZRANB3, CENPM, ADAMTS10, ORC6, CPQ, RPS8, UGT2B10, RAB34, SFRP1, NTN4, TMEM97, SMARCA1, EVC, LOXL1, SEMA4D, LDHB, JAZF1, FHIP1A, ANK2, PLS3, LDB2, SH3YL1, UNC13D, STOX1, USP53, ADGRG6, E2F8, DSN1, TCEAL9, SLC7A8, VGLL3, CRACR2A, CDC42EP5, SPC25, NOTCH3, SULF1, MDFIC, SVIP, STARD5, SERPINA5, C2orf72, PBK, CENPL, GNL3, CDC20, PSRC1, MAP3K9, PHLDA3, S100A11, LAMC2, PTPRQ, GAL, MACROD1, ZNF521, COL1A2, ARMCX4, ENG, SLC2A8, ANO4, PLXDC2, CENPU, ZNF880, ACTL6A, ARAP3, DCBLD2, MATN2, DSC3, SLFN5, RAD51AP1, POT1, CNN3, PRSS23, NOS1AP, FHL2, RUMY4, MIX23, PDE7B, FLT1, CPXM2, TTK, PHLPP1, CDH3, TBX18, KCTD16, NSMCE4A, TUBD1, GPR137C, CHDH, TROAP, CCND2, LTBP2, SGCB, H2AZ2, DNAJC12, IGFBP7, RCAN2, GLP2R, TNFRSF11B, DENND2B, PXMP2, SCUBE3, POTEF, ARHGAP24, RBMS3, FNDC4, ASB13, RAD54L, LHX2, FAM169A, ARSG, SSC5D, MKX, RAP1GAP, FAM171B, EFEMP2, CD99, TSPAN5, E2F5, ARSA, CCDC9B, PRICKLE2, QSOX1, GNAZ, H2AC11, CHKA, KNTC1, MTHFS, POLE2, EBF1, GRIA1, TPD52, THSD4, LRP1, KCNG1, NEDD4L, CD47, RAD54B, USP37, CLIP3, CNIH3, RPS6KA6, TFAP4, CD248, MSRB3, PLLP, LPXN, TRIM55, ERCC6L, SHANK2, GPNMB, DSTN, WDR62, MCC, TEAD4, IQGAP2, GRAMD2B, NAP1L3, CCDC138, GREM2, RBM43, LARP6, C14orf132, NAV1, APOH, DCHS1, BCL2L11, SLC16A6, CALCOCO1, UBASH3B, DYNC2I2, H3C4, FBLN5, ENO1, ARFGEF3, TPM4, DCN, HERC5, KLHDC1, CCDC183, SLC38A3, MELK, MAGEA12, LRRC61, COL8A1, ATP5MJ, THBS2, ZNF736, ZNF568, FBXO5, SLC12A8, GCNT2, NR2F2, ARMCX2, TRPS1, ETV1, ITPR1, ADAMTS1, TNS1, CEP55, EHD3, RNASEH2A, CXCL5, PAQR4, ADAM22, CDH4, SLC9A9, KIF20B, BMERB1, FNIP1, MTFP1, FGA, POPDC3, NEGR1, TMEM35A, ITGA5, OCLN, CCL2, CDKN2B, BMP1, PRUNE2, YWHAZ, MICAL2, DEPDC1B, MALRD1, SLC25A33, PLSCR3, EML6, LLGL2, MUC13, GSTP1, ALPK2, CKS2, FZD3, TBC1D2B, HDHD3, SEC24D, MRAS, INTS2, ZWILCH, GPR155, JADE3, ALPL, IL17RD, GCNT4, COMT, HASPIN, NEDD1, HAS2, MMS22L, ATL1, MCM10, HLA-C, MAST4, SNRNP40, EIPR1, SRSF7, SPAG5, PLAG1, CASP8, RGS2, ADAMTS15, LRR1, FBLIM1, VAMP5, RND3, FANCD2, DGKD, PLS1, FHL1, NEXN, TRIM5, G0S2, UBE2E2, LRRK2, TLN1, GAL3ST4, CELF2, ASPM, CBX2, MICAL1, SEPTIN9, ABHD3, TRIP13, RASEF, PPP1R9A, CYB5R2, HMCN1, CKAP4, WNK2, NREP, SLC13A5, ZNF354C, ADAMTS6, NDC80, CCDC149, NDUFAF6, RPL15, POLI, NUP35, KRT6A, IFT57, EFNA1, ZNF626, SPATA18, MYORG, FGL1, MAGED1, BDKRB1, ACVR1, CCSER2, AKT3, BEND6, VARS1, SGMS2, ZNF114, LRRC8B, DBF4, BST2, RAI14, TRHDE, MCM5, KIAA1671, GALNT5, CHST2, MALL, CLYBL, CCNF, CAV3, ACTR3C, FZD5, SGCD, PRRX1, ORC2, RAB3B, KLRC3, CCDC117, XK, CT83, MYO5B, MTARC1, PCSK5, CLSTN2, CHEK2, WDR45, SYNPO2, UNG, SEMA3C, EXOSC2, PIGL, MAGEH1, SHCBP1, SLF1, SMC4, TWIST1, UGT2B11, PHYHIPL, BCAT1, HECW2, ALPK1, PARVA, PTX3, MME, JCAD, PPA1, NRP1, IL17RB, PLEC, ANOS1, TOX, DNALI1, ROCK2, IFNGR2, SERPINA7, KIF18B, GALNT6, DSG3, PAPLN, PRKG1, CD81, CCNE1, KIAA1958, FAM184A, ZDHHC21, TDP2, SERPINB9, ANTXR1, ADRA1B, SLFN11, ZSWIM5, C1orf54, ZIC5, RIPK3, RAE1, RALGPS1, RUMY2, COL17A1, NALCN, SAMD5, NOLC1, NCBP2, L3MBTL3, EDIL3, FLVCR1, CCNB1IP1, SERPINB7, ZNF891, MYLK, SV2A, H2BC4, RBBP8, KLB, ZNF695, EZH2, EHD2, FAM111B, POLA2, CHMP4C, ANXA1, RPS10, E2F7, MGAT4A, CAMK2D, ZNF124, FARP1, KIF11, ZNF287, HNF4A, PDGFD, SRGN, POPDC1, CAVIN3, PCDHGC5, TPBG, ASGR2, TSHZ3, SLC40A1, ESYT2, ZNF57, MFAP2, ITIH3, NEIL3, ZNF502, PRKD1, TRIOBP, CXCL6, SERPINA6, TNFRSF1B, TNFRSF11A, MAP4, TENM4, CEP78, CPS1, OSR1, ZSCAN18, LAMB2, NR2C2AP, PTPRG, SVEP1, THSD1, THBS3, FCGRT, IGFBP6, OGFR, RGS4, LIMA1, IGSF1, MYB, INPP4B, UBE2L6, NOP58, SH3PXD2A, GKAP1, NIPAL2, DDIAS, AUP1, BDH2, PLEKHB1, NYNRIN, WDR4, TIMP3, ODF2L, CTHRC1, NT5E, TMSB4X, TNFAIP6, POLR2H, NDUFV2, LIN28B, GREB1, ZNF583, CTSZ, SIM1, LONRF3, SERPINF1, MIS18BP1, AHCY, CYTL1, GUCY1B1, RFC3, ME3, CMTM3, DENND1A, SASS6, PDPN, SEMA3A, ACBD7, KCNMA1, LOXL4, CDT1, CEP295, CROT, KDR, PPP1R14A, TUBGCP3, PLA2R1, STMN1, MFAP4, GK, ISLR, HTRA1, TMEM204, PRTFDC1, FAT4, PLPP2, KYNU, ZNF415, CNOT12, ETS1, FMN2, KIF22, MAMDC2, TP53I11, CGGBP1, MRGPRF, FEN1, PLK1, MND1, HEG1, ACKR4, RFC5, CYBRD1, DCLK1, CLPTM1L, MATR3, RFC2, CYP4F3, MAGEA6, GDAP1, CCBE1, AMIGO2, C1S, P3H2, LTBP1, SACK1D, UBE2G2, SFMBT1, PCDHGC4, PTK7, COL19A1, PHETA2, TNFSF12, LOXL2, SERTAD3, C4BPA, GRHL1, RBBP7, APOM, FLI1, PRKAG2, DHODH, FLNC, FANCC, TGFBR2, NAALADL2, GPR176, COL12A1, ARHGEF6, XYLB, TGFA, TOX3, NFIX, PTPRD, CLDN11, CDKN3, PTP4A1, PRR16, COA6, CMC2, LUM, PXDC1, DUSP9, FOXM1, ECM1, NDN, HSPE1, FAM180A, MT1E, QPCT, MXRA7, PLCH1, CCSAP, OAS3, DLC1, NEK2, CKS1B, CREB3L1, C1QTNF1, ATIC, CYFIP2, SVIL, GDF6, CTSH, ZNF799, ITGA11, RPS6KA1, CLGN, TRIB2, SERPINE1, SSPN, RNF152, PPP2R3A, L2HGDH, CIP2A, LHFPL6, ANKRD42, SH3BGRL3, PODNL1, TMOD2, CIT, RHOJ, CEP85L, CALHM5, LAMA4, CNNM3, C1orf198, IQGAP3, BACE2, ZNF687, SH3PXD2B, SULT1B1, ARRDC4, DIRAS3, DDAH1, S1PR3, MCM2, HSPB1, LRCH2, PRRG4, EEF1E1, MID2, TSPAN8, RIN2, CMKLR2, RNLS, PSG5, RPS6KA5, GGT5, TBCCD1, ZNF667, FBN1, CHST11, KCNJ15, POLD1, ADAMTSL1, AFP, BIRC5, PTGFR, MSI2, DTL, PSD3, GYPE, ZDHHC1, MRRF, CCDC80, ZNF385D, ZNF469, GMPR, MMP24OS, ENPP2, LMOD1, AFAP1, RPL23A, CNN1, SINHCAF, C1orf21, PDK1, NUDCD3, LNP1, CDCP1, BTBD19, DCDC2, LXN, ZNF135, LAMA2, SAMD4A, SSBP2, TNC, GBP3, BLM, DDR2, PCOLCE, ATAD2, TNXB, NLRP1, NCAPG2, DNAJC22, FYN, ACSM3, ZNF473, H2BC21, RBP1, PARD3B, GNG11, MAD2L1, SRPX, KIF26B, ANLN, QARS1, EXOC6, CDC45, HRH1, CENPW, PRSS3, TK1, H1-1, PTN, AGPAT4, SULT2A1, MPHOSPH9, ZNF33A, FAM110B, ZYG11A, LRRK1, TBC1D19, EPHX2, ORC4, DNAJB4, MAB21L1, GAMT, CDCA2, CES3, BSG, GPR19, APBB1, ZWINT, PHYHD1, ZBTB16, STAT6, PPP1R26, BGN, MYH9, TCEAL7, MSH2, NUP62CL, CBLB, NKD1, SHTN1, COX6A1, ELN, FGB, ZNF44, CXCL14, STRBP, CEACAM1, DBF4B, ASB5, ADAMTS7, F3, P3H3, CDC7, TIMCC, SNRPN, ZSCAN5A, RFLNB, ABCA6, HOOK1, MAZ, PSMD14, DNAAF5, PTHLH, KCNT2, AOX1, MPDZ, EMP3, POLQ, CYRIA, ZNF215, LACC1, AGFG2, PRRX2, SNX10, IRF6, ARRB2, TIMELESS, MTFR2, SLC2A9, L1CAM, PPP1R3E, HAUS6, CLPB, KCNG3, FIBIN, ELOVL4, MYO1C, COL5A2, PID1, SULT1A1, IL11RA, COL11A1, AUNIP, CDCA8, SORBS3, TTC6, ARID5B, ALX1, CACNA1C, FAM171A1, TCEAL3, KNL1, STEAP1B, CENPN, SEMA3D, BORA, HTRA3, HYAL1, HGF, MAD2L2, MAF, CYP1B1, ASXL1, GPC4, ARMCX1, ADGRL4, MATCAP2, BUB1, ACTG2, FAR1, H3C14, HIC1, DPYSL3, SNX5, MARK2, RACGAP1, PYGO1, FAM185A, SLCO1B3, ANGPT1, PDE4DIP, NUAK1, MBNL3, TACC3, PLTP, GALNT13, SLC46A3, OGDH, MYO10, GPC3, PLAU, FADS2, RAPGEF5, PCDHGC3, PDE4B, BDKRB2, PDE3B, CAV2, AKAP1, ZNF154, UTY, MAP7D1, H2AC13, B3GALT2, ENDOD1, FHOD3, ABCG2, BACE1, CCNE2, CPT1C, MCM3, IGFBP5, FILIP1L, TXNDC16, PDLIM7, COL14A1, TMEM37, FXYD5, COX20, ACSL5, ARHGAP11A, SP100, CHAF1A, GLCCI1, ELF3, H1-4, BHLHE41, PITX1, MAT1A, BRCA1, CTSF, CRIM1, FAAH2, CNTN3, ZNF443, SPINK4, SHISA5, CMTM7, EEIG2, RAB11FIP4, SAMD9L, SULF2, LBH, ICA1, NUF2, RPL12, RTL8C, PDGFRB, GPX7, ULK2, H2AC21, SLC25A13, GLT8D2, ACVR2B, KIF4B, RPS21, PRDM1, PLEKHH1, TMPO, ADA2, ATL3, MDFI, PASK, LGALSL, MASP1, TYMS, APBA2, PTGS1, CPVL, ARHGEF10, ADAM19, FMO4, PLD6, SYT11, MDC1, EBF3, MMP2, FGF5, NUP210, FBN2, NRG1, NFYA, SLC47A1, NFS1, RFC4, KRT18, SLC25A10, ORM1, MYO1B, PIMREG, GPS1, IGF2BP2, CCNB2, GNG12, FGFR4, TRIM22, UCHL5, RMI1, NGF, RECK, SLC19A1, TMEM98, CNTRL, OLFML2B, THUMPD3, RFTN1, DLG4, FLNA, ZBTB1, VSTM4, CPAP, PTGIS, DACT1, FLRT2, BEX4, CRISPLD2, SERPINE2, TPM2, ZIC2, INHBA, HELLS, SYNE2, CAPN5, TSEN54, VPS35L, MMP3, LRRC8C, THY1, KIF24, PKIA, TNFSF4, CCT4, PTPN14, CDH13, PPM1H, PARP8, F5, CP, COL21A1, TDRP, SLC25A19, LIPH, ADAMTS2, PDE5A, WNT5A, LAMA3, H3-3A, SCN9A, GLS, WRNIP1, AR, EPHA4, CIBAR1, DDC, GLB1L2, C5orf34, PLCE1, SIRPA, TIPE3, LGALS1, ADM, POLE, NCAPD3, DENND2A, RBMS2, BNC1, SELENOM, FJX1, RAC2, COL5A3, MSH5, DNMT3B, CDH2, EMC10, LRRC2, CCDC77, LRP12, PDE1C, RPL14, JAM3, DKC1, COCH, TFR2, PTPN3, COL15A1, ZFPM2, RPL22L1, TNIK, CDK5, VAT1L, MTTP, IFITM3, C5, GOLT1A, RCN3, KIF18A, DSC2, GAS2, SOX13, MKI67, SLC39A5, CHAF1B, RAD51, CTSK, ADAMTS5, ZNF165, COL6A2, TFF1, BARD1, POLR2D, TRIM6, ABCC9, ZNF532, PDZRN3, NELFCD, CALD1, PLPP4, PLK4, LIN9, EIF4H, NPR3, MIMS1, ZC3H8, EIF4E3, VEPH1, VIM, PHLDB1, TMEM171, SERPINH1, PDE7A, ALDH5A1, CHRNA5, PLEKHO2, TLR4, RBL1, ADGRE5, CTIF, WIPF1, CYYR1, ORM2, DEPDC1, SERPINB2, CDK15, PEX13, MCM7, TICRR, H2BC5, REEP1, GEMIN2, CDC6, STING1, LOXL3, TFPI2, ARHGAP29, ARL4C, SESN3, HSPB7, CD59, CCDC88C, CENPF, SET, VAV3, HAUS8, COL6A1, SLC7A7, ABCA9, H2BC18, DCLRE1A, ONECUT2, ANKRD18A, MVP, TCF7L1, DHRS13, CAV1, AXL, EXO1, F2, KCNK6, SRPX2, DNA2, H1-5, DYNLRB1, PDGFRA, RASA3, SAPCD2, SETDB1, CENPA, PARD6B, TOE1, APCDD1L, POSTN, MTBP, SGIP1, MYBL2, SLC4A4, TGFB2, RGCC, CENPH, ZNF3, PYCARD, KLF12, TMPRSS3, PKM, IFITM1, SORL1, ACTA2, CFB, SYT14, KLRC4, SUV39H1, ZFP3, MFGE8, ABCB6, MRPL48, KDM2A, TMEM209, ABLIM1, APOA2

Column: gm437-S7.XLS-Sheet1-Unnamed_3
Caption: file 4, Table S3, 2) a non-oncogenic breast cell-line (HMEC) and a breast-cancer cell-line (MCF**7**)  Additional file 7Supplementary Table S6. List of overlapped genes and isoforms consistently upregulated or dow regulated across all three pairs of comparisons (Figure 3D). Excel document  Click here for file
Genes (269): TMEM220, MASTL, CEP55, ZDHHC23, ASF1B, BIRC5, KIF14, REEP6, NUP210, PTGS1, TGFB1I1, ZMAT3, CDK1, BLM, KIF15, THY1, KIF4A, SACK1D, MME, ZNF154, PARPBP, LHFPL6, CLSPN, KIF11, PFDN4, GJA1, SKA3, ONECUT2, SERPING1, AEBP1, UBE2C, CKS2, MFAP5, NEK2, TTF2, ATL1, ANTXR2, CENPF, PIMREG, TIMELESS, ESCO2, SHMT1, TROAP, SLC9A9, COL5A2, NCAPH, CCNA2, RUMY4, SPAG1, SNAI2, CYYR1, NUSAP1, GINS1, NSD2, CENPA, TGFBR2, MMP3, CENPL, CCDC80, PBK, CDH11, IQGAP3, SPATA18, PCSK6, CDC45, FBN2, PRTG, TMPO, LTBP2, SYNC, PAMR1, SPC24, CDC7, PKMYT1, TMBIM1, PLK1, ABCA6, CIT, GALNT5, KIF26B, FLRT2, TMEM200A, KIF2C, DNMT3B, DNAJC22, RUMY1, EZH2, COL16A1, LAYN, CCND2, BRIP1, CDKN3, SRPX2, ZIC2, CMKLR2, GABARAPL1, PRR11, NCAPG2, SLIT3, BRCA2, ATAD2, COL1A2, FANCA, TMEM47, DTYMK, SGO1, DSEL, CDH13, MMP2, POLE2, CENPN, EFNB1, NASP, FANCD2, MCM7, ERCC6L, TLCD4, FBXO5, LMNB1, PLA2R1, RRM2, ZNF671, KIF22, SPAG5, KIF18B, DDIAS, H2AX, RFC3, ZWINT, RMI2, TACC3, CDT1, ARHGEF39, BOC, TK1, GPR160, PRDM1, NID2, CCNE2, SERPINB7, POLQ, MYL9, CMC2, CENPM, RAE1, MGARP, PLAGL1, TTK, ASPM, ADIRF, ASRGL1, ZNF273, RUMY2, TICRR, CCNB2, TOP2A, FANCI, FEN1, ESPL1, EDNRA, KIFC1, TPD52, RAD54L, CAVIN1, E2F1, TBC1D19, SGCB, ZNF367, AURKA, SCN9A, TLE4, GNG4, EFS, CDCA8, PCSK5, DSCC1, MYBL2, HJURP, RTKN2, E2F2, CLIP3, DKK3, VGLL3, CCNF, KNL1, SMC4, PLS1, CFAP300, RFC5, PARD6B, CDCA3, SAPCD2, WDR62, GAS6, VSIR, SGO2, SH3PXD2A, ECT2, NFIX, MCM4, TENM2, LOX, TCF4, TPX2, FIBIN, XRCC3, SVEP1, FNDC4, MSRB3, PTRH2, XRCC2, FSTL1, AOX1, FOXM1, ARHGAP22, DGAT2, CLMP, ZBTB16, TRIM22, CDC25C, WNT5B, RACGAP1, E2F8, BUB1, GLT8D2, CLCA2, SLC30A4, INHBA, CDCA5, HASPIN, DEPDC1, ADAMTS12, TIPE3, EXO1, EFEMP2, GPX7, PRC1, DLGAP5, POLE, TRIM24, NID1, KIF4B, GTSE1, TRIM36, MCM10, KIF18A, FBLN1, RGCC, CHRNA5, GINS2, DNAJB4, RNFT2, TRHDE, CENPU, E2F6, KIF20A, MKI67, FAM111B, DNA2, MCM2, RECK, GCH1, HMGB2, GPR176, HMMR, EEF1A2, HELLS, CDC20, LIN9

Column: gm437.nxml--Unnamed_0
Caption: genes in three breastcancer cell lines relative to the non-oncogenic HMEC cell line (Tables **1**)  Isoform expression in breast-cancer cell lines as measured by reverse transcriptase -quantitative PCR (RT-qPCR)GeneTPM4WDR45GARTFLIICHN1OXR1SRGAP3
Genes (7): SRGAP3, FLII, OXR1, TPM4, WDR45, GART, CHN1
